Paper: PMC7878191
Source: Rummagene, which extracts columns of genes from supplementary tables. Genes are given as human symbols even where the study used another organism, and not in the table's order.

Column: 41556_2020_619_MOESM7_ESM.xlsx-Supplementary_Table_5-Unnamed_1
Caption: Differentially expressed genes from the heat maps and squamous versus columnar signature. Related to Fig. 4e. Statistical significance was calculated by two-sided moderated t-test adjusted for multiple testing by the method of Benjamini–Hochberg (FDR)
Genes (801): ABCA3, ABCA5, ABCC1, ABCD3, ABHD3, ABI3BP, ACAP3, ACLY, ACOT9, ACRBP, ACTN1, ADAD2, ADAM9, ADAMTS13, ADAMTSL4, ADCY4, ADD3, ADGRE2, ADGRF4, ADGRL2, ADGRV1, ADHFE1, ADSS1, AGAP3, AGMAT, AGO2, AHNAK, AK8, AKAP12, ALDH1A3, ALDH3B2, ALDH4A1, ALOX5, ALS2CL, AMMECR1, AMT, AMY1C, ANG, ANK3, ANKHD1-EIF4EBP3, ANKRD13B, ANKRD23, ANKRD33B, ANKRD37, ANO9, ANXA10, ANXA5, APBB2, APBB3, ARG2, ARHGAP23, ARHGAP42, ARHGEF10L, ARPC4-TTLL3, ARRDC4, ARSJ, ARTN, ASB2, ASF1B, ASPH, ASPHD2, ASTN2, ATAD3A, ATAD3B, ATAD3C, ATG16L2, ATP2C2, ATXN3, AUNIP, B3GALNT1, B3GALT4, B3GNT8, BANK1, BBC3, BBOX1, BCAS1, BCKDHA, BCL11A, BCL2L11, BCL6, BEGAIN, BEND7, BGLAP, BICDL2, BIN1, BKGD, BLNK, BNIP3L, BNIPL, BOLA3, BOP1, BORCS8, BSDC1, BSPRY, BTG1, C11orf24, C12orf75, C1orf216, C1orf56, C9orf40, CA11, CA6, CA9, CAD, CALCOCO1, CALM1, CAMP, CAND1, CAPN5, CAPNS2, CARD14, CARHSP1, CASTOR1, CAV1, CAV3, CAVIN2, CBX2, CBX7, CCDC134, CCDC136, CCDC30, CCL21, CCN1, CCNJL, CCNYL1, CD14, CD36, CD68, CDCA5, CDH4, CDK19, CDKL1, CDYL2, CEL, CELF2, CEP68, CEP78, CERS3, CERS4, CFAP251, CFAP70, CFAP96, CFL2, CGN, CHMP1B, CHORDC1, CHST11, CHST3, CIMAP1B, CIRBP, CITED2, CKMT1A, CLCA4, CLCF1, CLDN4, CLDN7, CLEC2B, CNGA1, COL12A1, COL23A1, COL4A1, COL4A2, COQ3, COTL1, COXFA4L2, CPT1B, CRAT, CRBN, CREB5, CREBRF, CREG1, CRELD1, CRLF1, CRTC1, CRY2, CTBS, CTSB, CUX1, CXCL17, CXCR2, CXXC5, CYB5R5, CYCS, CYP2B6, CYP2R1, CYP2S1, CYP3A5, CYP3A7, CYP4F11, D2HGDH, DAGLA, DAPL1, DARS2, DBP, DCBLD2, DCLK1, DDAH1, DDAH2, DDHD1, DDIAS, DDX39A, DEAF1, DEF8, DEFB1, DGAT2, DHRS12, DHRS2, DHRS3, DHX58, DISP2, DKK1, DKK3, DNAJC10, DNAJC4, DNASE1L3, DNMT1, DNMT3A, DOCK10, DOCK4, DOHH, DPF1, DPYSL2, DPYSL3, DQX1, DRAM1, DRAP1, DRC11, DRC12, DRD4, DRP2, DUSP28, DZIP1, E2F7, EEF1A1, EFCAB3, EFEMP2, EFNA1, EGLN3, EHF, EIF4A2, ELF3, ENDOV, ENO2, ENTPD7, EPB41L2, EPCAM, EPDR1, EPHX2, EPS8L1, EPS8L2, ESCO2, ETNK2, EXD3, FADS3, FAM169A, FAM228B, FAM229A, FAM81A, FANCA, FAR2, FAXDC2, FBN2, FBRSL1, FBXL14, FBXL20, FBXO15, FBXO32, FGD3, FGF11, FGF2, FGFBP1, FGFRL1, FIRRM, FITM2, FLVCR1, FMO2, FOXM1, FPGS, FRAS1, FRMD5, FST, FUS, FUT3, FUT4, FYB1, G0S2, GAA, GABARAPL1, GAGE2B, GAL, GALK1, GALNT10, GALNT18, GALNT5, GAMT, GAS2L1, GATA3, GATA6, GBP2, GCH1, GCHFR, GCSAM, GFM1, GLDN, GLIPR1, GLT8D2, GMPPB, GOLM1, GPATCH4, GPCPD1, GPNMB, GPR15LG, GPRC5A, GPRIN1, GPX3, GSDMB, GSN, GSTM2, GSTM3, H2AC13, H2AC16, HAS2, HASPIN, HAUS7, HBP1, HCAR3, HCFC1R1, HDAC5, HEXD, HID1, HILPDA, HLA-DPB1, HNRNPA2B1, HNRNPAB, HNRNPD, HPGD, HPS1, HPSE, HRK, HROB, HSD17B8, HSF4, HSPG2, ICAM5, IDH2, IDS, IFIT5, IFITM10, IKBIP, IL11RA, IL18RAP, IL20RA, IMPA2, INAFM1, INF2, ING4, INPP4A, IRF9, ISM1, ITGA7, ITGB2, ITGBL1, ITPK1, ITSN1, JADE2, JMY, KBTBD8, KCNC3, KCNE5, KCNMB4, KCTD11, KHK, KIAA0040, KIAA1549, KIF9, KIFC2, KLF8, KLHDC1, KLHDC8B, KLHDC9, KLHL24, KLHL5, KLK1, KMT5C, KPRP, KREMEN1, KRT8, KRTAP19-5, KRTAP5-4, KRTDAP, L3HYPDH, LAMB2, LARP6, LDHD, LEMD1, LETM1, LHFPL6, LHPP, LIN7B, LIPA, LIPG, LMNB2, LMNTD2, LNX1, LOC728392, LPCAT1, LPIN3, LPXN, LRATD1, LRFN4, LRMDA, LRP1, LRP8, LRR1, LRRC24, LRRC59, LRRK2, LTB4R, LYAR, LYLDT1, LYPD3, LYRM9, M1AP, MAB21L3, MACROD2, MAFB, MAN1C1, MAP3K20, MAP7D1, MAP7D3, MAP9, MAST4, MCEE, MDK, MET, METTL25B, MFSD12, MICB, MINDY1, MISP, MITF, MKNK2, MLPH, MMACHC, MNS1, MOB3B, MON1A, MOXD1, MPV17L2, MRNIP, MROH2A, MRTO4, MSANTD3, MSRB3, MST1, MSTO1, MT1X, MT3, MTARC1, MTHFD1L, MTHFD2L, MTMR2, MUC21, MVB12B, MVD, MXD1, MXI1, MXRA5, MYBPHL, MYCL, MYL5, MYO1B, MYO1F, N4BP2L2, NAA50, NACC2, NAGK, NASP, NAV2, NBDY, NCAPD3, NCEH1, NCR3LG1, NDRG1, NEIL1, NEXN, NF2, NFKBIA, NHLH2, NICOL1, NIP7, NME1, NME3, NMRK1, NMUR1, NOD2, NOL6, NOP2, NOP53, NOXA1, NQO1, NREP, NRG1, NRP2, NSD2, NTN5, NUDT11, NUPR1, NXPE3, NXPH4, OAF, OCEL1, ODC1, OSBP2, OXCT1, P2RX7, P2RY6, PADI1, PAG1, PAGE2B, PAPSS2, PAQR4, PAQR6, PARP1, PARVB, PBXIP1, PCDH1, PCNX1, PCP2, PCP4L1, PCSK4, PCYT1B, PDIA6, PDK2, PDLIM2, PDSS1, PELI1, PER2, PFAS, PFN1, PGAM5, PGLYRP4, PGM5, PHF21A, PHTF1, PID1, PLCB2, PLEKHN1, PLLP, PMFBP1, PNPLA7, PNRC1, POC1A, POLR3G, POP1, POTEE, PPFIA4, PPIF, PPM1F, PPP1R3B, PPP1R3C, PPP1R3E, PPP1R3G, PPT1, PRAM1, PRKAR1B, PRKDC, PRPS1L1, PRSS8, PSMC3IP, PSTPIP1, PTPRJ, PXMP4, R3HDM1, RAB11FIP1, RAB32, RAD51D, RAPGEF3, RARB, RASA4, RAVER1, RBM14, RBP4, RCC1, REEP1, REEP6, RHBDL2, RIMBP3, RNASEH1, RNF208, RNFT2, RORA, RORC, RPL28, RPL37A, RPP30, RPS29, RPS6KA4, RPS6KL1, RRP15, RRP9, RRS1, S1PR3, SACS, SAMD5, SAPCD2, SATB1, SCGB3A2, SCLY, SCNN1B, SDF2L1, SEC14L2, SEC31B, SEL1L3, SEMA3A, SEMA3B, SEMA4B, SEPTIN11, SERP2, SERPINB1, SERPINB11, SERPING1, SERTAD4, SET, SEZ6L2, SGK1, SH2B3, SH3BP2, SH3KBP1, SHROOM3, SHTN1, SIPA1, SLC12A6, SLC13A3, SLC18B1, SLC19A1, SLC22A17, SLC22A23, SLC24A3, SLC25A15, SLC25A21, SLC29A1, SLC2A6, SLC30A3, SLC35G1, SLC38A12, SLC39A14, SLC39A2, SLC40A1, SLC43A3, SLC44A3, SLC44A5, SLC45A3, SLC47A1, SLC4A3, SLC5A10, SLC5A6, SLC67A1, SLC7A2, SLC9A9, SMIM10L2B, SMIM5, SMKR1, SMPDL3A, SNCA, SNCG, SNRNP25, SNRNP70, SNX10, SNX31, SOCS3, SPAG17, SPDEF, SPINK5, SPMIP6, SPRED2, SPSB3, SRM, SRRT, SRSF7, SSBP2, SSH1, STAMBPL1, STAR, STIL, STK32C, STOX1, STRIP2, STX19, SUSD4, SUV39H1, SYBU, SYCE3, SYNE4, SYNM, SYT12, SYT7, TAF1A, TAGLN, TBC1D8, TCAF2, TCEA2, TCEA3, TCF15, TCN1, TCOF1, TCP11L2, TEAD4, TEDC1, TEF, TFAM, TGFB1, TGFB2, THBS1, THBS3, THRA, TIMP3, TIMP4, TKFC, TLR5, TMC4, TMED7-TICAM2, TMEM114, TMEM134, TMEM139, TMEM184A, TMEM201, TMEM225B, TMEM266, TMEM45B, TMEM59, TMEM74, TMEM80, TMEM82, TMEM8B, TMEM91, TMEM98, TMPRSS11E, TMTC1, TNFAIP2, TNFSF10, TNNT2, TNXB, TOE1, TOMM40, TOX2, TPCN1, TPM3, TRAM2, TRAPPC6A, TREM1, TRIM2, TRIM58, TSPAN4, TSTD1, TTC9C, TTLL1, TUBA1B, TXNIP, TXNRD2, UBAP1L, UCHL1, UCN, UGT1A6, UGT1A8, UHRF1, UPK1A, UPK1B, USB1, USP53, UTP20, VARS1, VAV3, VLDLR, VRK1, VSTM2L, WBP1, WDR27, WDR4, WDR62, WDR76, WWTR1, XRCC5, YBX2, YPEL2, YPEL3, YPEL5, ZBTB20, ZC3H6, ZDHHC2, ZDHHC23, ZFP57, ZMYND12, ZNF219, ZNF254, ZNF365, ZNF488, ZNF618, ZNF662, ZNF770, ZNF862

Column: 41556_2020_619_MOESM11_ESM.xlsx-Supplementary_Table_9-Unnamed_1
Caption: this stem cell signature, but mature DO-ecto did not (Fig. 4f and Supplementary Table 6–**9**)  Differentially expressed genes from the heat maps and squamous versus columnar signature. Related to Fig. 4f. Statistical significance was calculated by two-sided moderated t-test adjusted for multiple testing by the method of Benjamini–Hochberg (FDR)
Genes (893): A2ML1, AAAS, AADAT, AASDHPPT, AASS, AATF, ABCC1, ABCC5, ABCE1, ABCF2, ABHD10, ABTB3, ACACA, ACAD9, ACLY, ACTL6A, ADARB1, ADAT2, ADCY3, ADIRF, ADSL, AFG2A, AGPAT5, AHCY, AIF1L, AIMP2, AJUBA, AK1, AKR1B1, ALDH1B1, ALKBH2, ALKBH8, AMOTL1, ANAPC15, ANKRD22, ANKRD40, ANKS6, ANO1, ANTXR1, ANXA5, AP1S1, AP1S3, AP2B1, APBB2, APEH, APOBEC3C, AQP5, ARHGAP18, ARHGAP29, ARHGDIA, ARHGEF3, ARL3, ASCC3, ASCL2, ASF1B, ASIC1, ATAD5, ATP13A3, ATP5MC1, ATPSCKMT, AUNIP, B3GALNT2, B4GALT6, B9D1, BCAT1, BCL2L1, BCS1L, BICD2, BLM, BLMH, BLTP2, BLVRA, BMP7, BNC1, BPGM, BRCA2, BRIP1, BRMS1, BTF3, BZW2, C3, C5orf46, C8orf33, CABIN1, CACHD1, CAD, CADM1, CALB2, CANT1, CAPNS2, CAPRIN2, CARM1, CARS2, CAV1, CBFB, CBY1, CCDC134, CCDC138, CCDC14, CCDC150, CCDC59, CCDC86, CCP110, CCT2, CCT3, CCT4, CCT7, CD109, CD320, CD44, CDC123, CDCA2, CDCA4, CDCA5, CDCA7L, CDK12, CDK16, CDK2AP1, CEMIP, CEP128, CEP20, CEP85, CERS6, CFAP20, CFAP418, CFAP65, CFAP97, CFD, CFL2, CHAC2, CHAMP1, CHCHD3, CHCHD6, CHD4, CHERP, CHID1, CHRNA5, CHST9, CHTF8, CIMAP3, CIRBP, CKAP2L, CLN6, CLU, CLUH, CMSS1, CMTM4, CMTM6, CNN2, CNOT9, CNTN1, COA7, COL12A1, COLGALT1, COPRS, COPS3, COPS7B, COQ2, COTL1, COX10, CS, CSE1L, CST6, CSTF1, CTCF, CTDSPL, CTSH, CYB5D1, CYB5R2, CYFIP2, CYP4X1, DARS2, DAW1, DCAF1, DCLRE1B, DCPS, DCUN1D5, DDAH1, DDB1, DDHD1, DDIAS, DDX10, DDX23, DDX39A, DDX55, DDX56, DEXI, DFFA, DHODH, DHPS, DHX33, DIAPH3, DIMT1, DIS3L, DKK1, DMAC1, DMKN, DNAJC8, DNM1L, DNMT1, DOCK11, DPAGT1, DPCD, DPH2, DPYSL2, DSC3, DTD1, DUS1L, DUSP14, DUSP7, E2F7, E2F8, EBPL, EEFSEC, EFNB2, EFTUD2, EIF2B1, EIF2B3, EIF3B, EIF3G, EIF3I, EIF3L, EIF4G1, EIF4H, EIF5A2, ELAC2, ELAVL1, ELAVL2, ELK3, ELP2, EMC1, EMC8, EMD, EMG1, EML1, EMP3, ENOX2, ENTR1, EPB41L2, EPHB2, EPHB3, EPHX1, EREG, ERI3, ESYT1, ETV4, EVA1C, EXD2, EXOC6, EXOSC4, EXOSC5, EXOSC9, EXTL3, EZH2, FAM111B, FANCA, FANCB, FANCI, FARSA, FARSB, FAT1, FAT2, FAU, FBL, FBN2, FCHSD2, FECH, FEM1A, FERMT1, FGF5, FGFR4, FH, FIGN, FIGNL1, FIRRM, FITM2, FKBP11, FKBP4, FLOT2, FOXM1, FOXRED2, FST, FTO, FTSJ1, FUCA2, FUS, FUT8, FXN, FZD3, G3BP1, G6PC3, G6PD, GANAB, GBP6, GCLM, GEMIN4, GEMIN5, GEN1, GGA2, GINS3, GLA, GLDC, GLMN, GMPS, GNPNAT1, GOLIM4, GPAM, GPATCH4, GPR63, GPX2, GRHL1, GRPEL1, GRWD1, GTF2H3, GTF3A, GTF3C4, H1-1, H1-3, H1-4, H1-5, H2AC12, H2AC15, H2AC17, H2AC21, H2AJ, H3C11, H3C2, H3C7, HACD3, HASPIN, HAUS8, HEATR1, HEATR3, HHEX, HLTF, HMBS, HMGA1, HNRNPA0, HNRNPH1, HNRNPK, HNRNPL, HNRNPM, HNRNPUL1, HOMER1, HPDL, HSD17B10, HSPA4L, HUWE1, HYOU1, IARS1, ID2, IDE, IGF2BP1, IL1RAP, IL1RN, ILF2, IMP4, INTS10, INTS13, INTS14, INTS15, INTS7, IPO5, IPO7, IPO9, IQGAP3, ISG20L2, ITPA, IVL, JAG1, JPH1, KAT2A, KCNE3, KCNQ5, KDM1A, KHSRP, KIF14, KIF15, KIF26A, KITLG, KLF12, KLHL11, KLK10, KLK6, KLK7, KRI1, KRT10, KRT13, KRT23, L1TD1, LAMA3, LANCL2, LARP1, LARP6, LAYN, LGR5, LLPH, LMNB2, LONP1, LPAR3, LRP8, LRRC59, LRRC8C, LSM7, LYAR, LYPD3, LYRM4, LZTFL1, MAD2L2, MAGOHB, MAK16, MAN2A2, MANEA, MAP3K20, MAP3K4, MAPKAPK3, MARS2, MAZ, MBNL3, MCAT, MCMBP, MDC1, MDH2, MDN1, MEA1, MED28, METTL1, METTL3, MFN2, MFSD12, MID1, MIPEP, MLH1, MLKL, MMACHC, MMS22L, MND1, MNS1, MON1A, MPRIP, MPV17, MRGBP, MRM2, MRM3, MRPL16, MRPL24, MRPL37, MRPL38, MRPL4, MRPL42, MRPL46, MRPL58, MRPS11, MRPS12, MRPS18A, MRPS18B, MRPS2, MRPS21, MRPS23, MRPS26, MRPS27, MRPS34, MRPS7, MRRF, MRTO4, MSL2, MTA2, MTARC1, MTFMT, MTHFD1, MTHFD2, MTRR, MTSS2, MYADM, MYBBP1A, MYCBP2, MYH9, MYO19, MYO5C, NAA50, NABP2, NACC1, NARS2, NASP, NAT10, NCAPD3, NCAPG2, NCBP1, NCEH1, NCOA5, NDC1, NECTIN1, NEIL3, NETO2, NFATC3, NFXL1, NKRF, NLE1, NLN, NMU, NOC3L, NOL11, NOL6, NOL9, NOLC1, NOP14, NOP16, NOP2, NOP58, NPM3, NPRL3, NR2C2AP, NTMT1, NUBP1, NUCLEOLIN, NUDCD1, NUDT1, NUP155, NUP58, NXF1, OAZ2, ODC1, ODF2, OGFOD1, OSGEP, OTUD6B, OXCT1, P3H2, PABPC4, PAFAH1B2, PAICS, PAQR5, PARP1, PARVA, PAXIP1, PAXX, PBK, PBRM1, PDCD11, PDCD5, PEG10, PES1, PFKM, PGD, PHAF1, PHB1, PHF12, PHF19, PHF5A, PIGW, PIH1D1, PINX1, PIP4K2A, PIP4K2B, PITHD1, PITPNC1, PITRM1, PKP1, PLAAT3, PLEKHB1, PLK2, PLP2, PMPCA, PNO1, POC1A, PODXL, POGLUT3, POLE3, POLQ, POLR1A, POLR1E, POLR1F, POLR2A, POLR2D, POLR2E, POLR2I, POLR3B, POLR3G, POLR3H, POLR3K, POMK, POP1, PPAT, PPIF, PPIH, PPIL1, PPL, PPM1G, PPP1CA, PPP5C, PPRC1, PPT1, PRDM5, PRDX3, PRKAG1, PRKCSH, PRKDC, PRMT5, PRNP, PROCR, PRPF19, PRPF3, PRPF31, PRPF4, PRPF8, PRRC2A, PSAT1, PSMC3IP, PTDSS1, PTHLH, PUM3, PUS7, PUS7L, PYGB, QSER1, QSOX2, QTRT2, R3HDM1, RAB36, RAB38, RABEPK, RAD51AP1, RAD51C, RANGRF, RAP2A, RBM14, RBM15B, RBM23, RBM3, RCL1, RCN2, RFT1, RFWD3, RGS2, RHCG, RHOBTB3, RIF1, RIOX1, RLIG1, RNASEH1, RNASEH2A, RNF41, RPIA, RPL18, RPL35A, RPL6, RPL8, RPP14, RPS14, RPS15, RPUSD2, RPUSD4, RRAD, RRM1, RRM2B, RRP1, RRP12, RRP36, RWDD2B, S100A12, S100A14, S100A16, SACS, SAMHD1, SBSN, SDHAF3, SEC22C, SEC61A1, SEL1L3, SELENOI, SEMA3A, SENP1, SERPINB1, SERPINB5, SF3B3, SFN, SFRP1, SFT2D2, SFXN2, SFXN4, SGTA, SH3BGRL3, SH3PXD2B, SHMT2, SHQ1, SHTN1, SIGMAR1, SIN3A, SIVA1, SKA3, SLC16A10, SLC25A10, SLC25A11, SLC25A17, SLC25A37, SLC35D1, SLC35F2, SLC39A6, SLC39A8, SLC41A1, SLC5A6, SLC68A1, SLC6A15, SLC6A6, SLC7A1, SLC7A2, SLC7A5, SLC7A6, SMARCB1, SMARCC1, SMARCD1, SMIM11, SMYD2, SNAI2, SND1, SNF8, SNRNP25, SNRNP40, SNRNP70, SNRPA, SNRPA1, SNRPB, SNRPF, SPARC, SPATA33, SPDL1, SPINK4, SPINK7, SPOP, SPRY1, SPRY4, SPRYD4, SRM, SRPK1, SRPRB, SRR, SRRT, SRSF10, SRSF7, SSR2, SSR3, SSRP1, ST6GAL1, STAMBPL1, STARD7, STIL, STIP1, STMN1, STOML2, STOX1, STX2, SUPT16H, SUV39H1, SYNGR2, SZRD1, TACC1, TAF5L, TAF9B, TBC1D4, TBCD, TCERG1, TCF19, TCN1, TDP1, TEAD1, TENT4B, TENT5C, TEX10, TFAM, TFB1M, TFCP2L1, TGFB2, TGFBR2, TGFBRAP1, TGM1, THADA, THAP1, THG1L, THOP1, THRAP3, TIAM1, TICRR, TIMELESS, TIMM10, TIMM13, TIMM22, TIMM44, TIMM50, TIMP1, TLCD1, TM7SF3, TMEM138, TMEM17, TMEM185B, TMEM186, TMEM205, TMEM208, TMEM209, TMEM97, TMPRSS11D, TNFRSF11B, TNPO3, TNS4, TOMM22, TOMM34, TOP1MT, TOPBP1, TP53RK, TP63, TPGS2, TPRG1, TRA2B, TRAM2, TRAP1, TRAPPC2L, TRIM28, TRIM37, TRMU, TRUB2, TSLIG3B, TSR1, TTF2, TTI1, TTL, TTLL12, TTPAL, TUBGCP4, TUFM, TULP3, TXLNG, TXNL4B, U2AF2, UBAP2L, UBASH3B, UBE2O, UBE2T, UBIAD1, UBTF, UBXN8, UCP2, UGGT1, UHRF1, UQCC3, URB2, URM1, UROS, USP31, USP36, USP5, UTP20, UTP23, UTP25, VARS1, VKORC1L1, VPS25, VPS53, VSNL1, WARS1, WDCP, WDHD1, WDR12, WDR35, WDR36, WDR46, WDR74, WDR76, WDR77, WDR82, XAB2, XPNPEP2, XPNPEP3, XPO4, XPO5, XPO6, XPO7, XRCC2, XRN2, ZBED2, ZBTB39, ZC3H8, ZC3HAV1L, ZDHHC16, ZFAND4, ZGRF1, ZMYND19, ZNF142, ZNF215, ZNF280C, ZNF436, ZNHIT6, ZNRD2, ZYX, ZZZ3
